Paper: PMC6032144
Gene lists read by software from the paper's tables and supplementary files (Rummagene). Names were converted to human gene symbols, whatever the organism studied; row order is not kept.

Column: ijms-19-01761.nxml--Gene_Symbol
Caption: reference genes were selected using Roche UPL Assay Design Center and are listed in **Table 6**  Primer and probes used in quantitative gene expression analysisForwardADGRL4ANKRD29ARAP2CDKN2BDEFB1DSC3EMCNERFELDB2OLFML2ASPTLC3ATP5F1B1RPL13A1
Genes (11): LDB2, ERFE, OLFML2A, EMCN, CDKN2B, ANKRD29, ARAP2, SPTLC3, DSC3, DEFB1, ADGRL4
